Paper: PMC5024322
Gene lists read by software from the paper's tables and supplementary files (Rummagene). Names were converted to human gene symbols, whatever the organism studied; row order is not kept.

Column: srep33535-s3.xls-ENSG00000218510-Unnamed_1
Caption: Supplementary Table S3
Genes (16): DBP, ELF1, FLI1, ING4, LHX3, MYCN, MYOG, NFATC2, NFIL3, ONECUT2, POU1F1, SOX10, SOX9, SPI1, TFAP4, YY1
